Paper: PMC4873450
Gene lists read by software from the paper's tables and supplementary files (Rummagene). Names were converted to human gene symbols, whatever the organism studied; row order is not kept.

Column: v1.xml-Table_4-Genes
Genes (5): COL4A2, COL5A1, COL6A6, TLN1, VAV3
